Paper: PMC5614732
Source: Rummagene, which extracts columns of genes from supplementary tables. Genes are given as human symbols even where the study used another organism, and not in the table's order.

Column: main.nxml--Device
Caption: current density, fill factor and power conversion efficiency of these devices are summarized in **Table 1**  Estimated solar cell performances. The native J–V spectra are shown in the Fig. 3. VOC, JSC, FF and Efficiency are summarizedD1D2D3D4D5D6D7D8D9Average
Genes (6): CENPX, UBA7, MAB21L3, DIO2, DIO3, ACKR2
